Paper: PMC11019654
Source: Rummagene, which extracts columns of genes from supplementary tables. Genes are given as human symbols even where the study used another organism, and not in the table's order.

Column: etm-27-05-12525.nxml-Table_II-mRNA
Genes (8): AEBP2, GABPA, GPR22, LIN7C, PKN2, RAB11FIP2, SMC5, TMX1

Column: Supplementary_Data2.xlsx-GO_terms-geneID
Genes (26): ADM, ALPL, AP1S2, GABPA, GMFB, KLRC4, KLRF1, LIN7C, MIER1, NEK7, OTUD6B, PCGF5, PGLYRP1, PIP4P2, PKN2, PRKACB, RAB11FIP2, SAMD9, SMC5, SPTSSA, TMED5, TMED7, TMEM106B, TMEM123, TRAT1, TWF1

Column: Supplementary_Data2.xlsx-DO-Unnamed_7
Genes (6): ADM, AEBP2, ALPL, EIF1AX, SAMD9, TMEM106B

Column: Supplementary_Data3.xlsx-genemania-network1-Table_SIII_Interaction_loci_of_candidate_genes
Genes (54): ADM, ALPL, AP1S2, ARL1, C21orf91, CD164, CLEC2B, COMMD8, DCPH1, EIF1AX, ESD, GABPA, GMFB, KLRC4, LIN7C, LYSMD2, LYSMD3, MYBL1, MYO5B, NEK7, NSMCE4A, NUCB2, OTUD6B, PIP4P1, PIP4P2, PKN2, PNISR, PPP1CB, PPP1R12A, PRKACB, PSIP1, RAB11FIP2, SH2D1A, SMC5, SPTSSA, SPTSSB, SRSF11, TIMM9, TM9SF3, TMED5, TMEM106A, TMEM106B, TMEM106C, TMEM123, TMX1, TOP2B, TRMT13, TWF1, U2SURP, WASHC4, ZBTB41, ZBTB6, ZNF117, ZRANB2

Column: Supplementary_Data3.xlsx-genemania-network1-Unnamed_1
Genes (53): AEBP2, ALPL, AP1S2, C21orf91, CD164, CLEC2B, COMMD8, DCPH1, EIF1AX, GABPA, GMFB, KLRC4, KLRF1, LIN7C, LYSMD2, LYSMD3, MIER1, MYBL1, NEK7, NUCB2, OTUD6B, PCGF5, PIP4P2, PKN2, PNISR, PPP1CB, PPP1R12A, PRKACB, PSIP1, RAB11FIP2, SAMD9, SMC5, SPTSSA, SPTSSB, SRSF11, TM9SF3, TMED5, TMED7, TMEM106A, TMEM106B, TMEM123, TMX1, TOP2B, TRAT1, TRMT13, TWF1, U2SURP, WASHC4, ZBTB41, ZBTB6, ZNF117, ZNF92, ZRANB2

Column: Supplementary_Data4.xlsx-Sheet1-Table_SIV_A_total_of_1542_RNA-binding_protein_genes
Genes (1529): A1CF, AAR2, AARS1, AARS2, AARSD1, ABCE1, ABCF1, ABT1, ACIN1, ACO1, ADAD1, ADAD2, ADAR, ADARB1, ADARB2, ADAT1, ADAT2, ADAT3, AEN, AFF1, AFF2, AFF3, AFF4, AGFG1, AGO1, AGO2, AGO3, AGO4, AIMP1, AIMP2, AKAP1, AKAP17A, AKAP8, AKAP8L, ALKBH1, ALKBH5, ALKBH8, ALYREF, ANG, ANGEL1, ANGEL2, ANKHD1, ANKRD17, APEX1, API5, APOBEC1, APOBEC2, APOBEC3F, APOBEC3G, APOBEC3H, APOBEC4, APTX, AQR, ARHGEF28, ARL6IP4, ASCC1, ASH1L, ATXN1, ATXN1L, ATXN2, ATXN2L, AUH, AZGP1, BARD1, BAZ2A, BAZ2B, BCDIN3D, BCLAF1, BCLAF3, BICC1, BMS1, BOLL, BOP1, BRCA1, BRIX1, BUD13, BYSL, BZW1, BZW2, C11orf68, C1D, C1QBP, C2orf15, CACTIN, CALR, CALR3, CANX, CAPRIN1, CAPRIN2, CARHSP1, CARS1, CARS2, CASC3, CAVIN1, CCAR1, CCAR2, CCDC59, CCDC86, CCNT1, CCNT2, CD2BP2, CDC40, CDC5L, CDK5RAP1, CDK9, CEBPZ, CELF1, CELF2, CELF3, CELF4, CELF5, CELF6, CHERP, CHTOP, CIRBP, CLASRP, CLK1, CLK2, CLK3, CLK4, CLP1, CMSS1, CMTR1, CMTR2, CNBP, CNOT1, CNOT10, CNOT11, CNOT2, CNOT3, CNOT4, CNOT6, CNOT6L, CNOT7, CNOT8, CNOT9, CNP, CPEB1, CPEB2, CPEB3, CPEB4, CPSF1, CPSF2, CPSF3, CPSF4, CPSF4L, CPSF6, CPSF7, CRNKL1, CRYZ, CSDC2, CSDE1, CSTF1, CSTF2, CSTF2T, CSTF3, CTIF, CTU1, CTU2, CWC15, CWC22, CWC25, CWC27, CWF19L1, CWF19L2, DALRD3, DAP3, DARS1, DARS2, DAZ1, DAZ2, DAZ3, DAZ4, DAZAP1, DAZL, DBR1, DCAF13, DCP1A, DCP1B, DCP2, DCPS, DDX1, DDX10, DDX17, DDX18, DDX19A, DDX19B, DDX20, DDX21, DDX23, DDX24, DDX25, DDX27, DDX28, DDX31, DDX39A, DDX39B, DDX3X, DDX3Y, DDX4, DDX41, DDX42, DDX43, DDX46, DDX47, DDX49, DDX5, DDX50, DDX51, DDX52, DDX53, DDX54, DDX55, DDX56, DDX59, DDX6, DDX60, DDX60L, DEK, DENR, DGCR8, DHX15, DHX16, DHX29, DHX30, DHX32, DHX33, DHX34, DHX35, DHX36, DHX37, DHX38, DHX40, DHX57, DHX58, DHX8, DHX9, DICER1, DIMT1, DIS3, DIS3L, DIS3L2, DKC1, DNAAF2, DNAAF6, DNAJC17, DNAJC21, DND1, DNMT1, DNMT3B, DNTTIP2, DQX1, DRG1, DRG2, DROSHA, DUS1L, DUS2, DUS3L, DUS4L, DUSP11, DXO, DYNC1H1, DYNLL1, DZIP1, DZIP1L, DZIP3, EARS2, EBNA1BP2, EDC3, EDC4, EED, EEF1A1, EEF1A2, EEF1AKMT2, EEF1B2, EEF1D, EEF1E1, EEF1G, EEF2, EEF2K, EEFSEC, EFTUD2, EIF1, EIF1AD, EIF1AX, EIF1AY, EIF1B, EIF2A, EIF2AK1, EIF2AK2, EIF2AK3, EIF2AK4, EIF2B1, EIF2B2, EIF2B3, EIF2B4, EIF2B5, EIF2D, EIF2S1, EIF2S2, EIF2S3, EIF2S3B, EIF3A, EIF3B, EIF3C, EIF3CL, EIF3D, EIF3E, EIF3G, EIF3H, EIF3I, EIF3J, EIF3K, EIF3L, EIF3M, EIF4A1, EIF4A2, EIF4A3, EIF4B, EIF4E, EIF4E1B, EIF4E2, EIF4E3, EIF4ENIF1, EIF4G1, EIF4G2, EIF4G3, EIF4H, EIF5, EIF5A, EIF5A2, EIF5AL1, EIF5B, EIF6, ELAC1, ELAC2, ELAVL1, ELAVL2, ELAVL3, ELAVL4, EMG1, ENDOG, ENDOU, ENDOV, ENOX1, ENOX2, EPRS1, ERAL1, ERI1, ERI2, ERI3, ERN1, ERN2, ESF1, ESRP1, ESRP2, ESS2, ETF1, EWSR1, EXO1, EXOG, EXOSC1, EXOSC10, EXOSC2, EXOSC3, EXOSC4, EXOSC5, EXOSC6, EXOSC7, EXOSC8, EXOSC9, EZH2, FAM120A, FAM120B, FAM120C, FARS2, FARSA, FARSB, FASTK, FASTKD1, FASTKD2, FASTKD3, FASTKD4, FASTKD5, FAU, FBL, FBLL1, FBXO17, FCF1, FDXACB1, FIP1L1, FMR1, FRG1, FTO, FTSJ1, FTSJ3, FUBP1, FUBP3, FUS, FXR1, FXR2, FYTTD1, G3BP1, G3BP2, GAPDH, GAR1, GATB, GATC, GCFC2, GEMIN2, GEMIN4, GEMIN5, GEMIN6, GEMIN7, GEMIN8, GFM1, GFM2, GLE1, GNL1, GNL2, GNL3, GNL3L, GPATCH1, GPATCH4, GPATCH8, GPKOW, GRSF1, GRWD1, GSPT1, GSPT2, GTF2F1, GTF3A, GTPBP1, GTPBP10, GTPBP2, GTPBP3, GTPBP4, GUF1, HABP4, HARS1, HARS2, HBS1L, HDLBP, HEATR1, HELZ, HELZ2, HENMT1, HEXIM1, HEXIM2, HINT3, HNRNPA0, HNRNPA1, HNRNPA1L2, HNRNPA2B1, HNRNPA3, HNRNPAB, HNRNPC, HNRNPCL1, HNRNPD, HNRNPDL, HNRNPF, HNRNPH1, HNRNPH2, HNRNPH3, HNRNPK, HNRNPL, HNRNPLL, HNRNPM, HNRNPR, HNRNPU, HNRNPUL1, HNRNPUL2, HTATSF1, IARS1, IARS2, IFIH1, IFIT1, IFIT1B, IFIT2, IFIT3, IFIT5, IGF2BP1, IGF2BP2, IGF2BP3, IGHMBP2, ILF2, ILF3, IMP3, IMP4, INTS1, INTS10, INTS11, INTS12, INTS2, INTS3, INTS4, INTS5, INTS6, INTS6L, INTS7, INTS8, INTS9, IPO11, IPO13, IPO4, IPO5, IPO7, IPO8, IPO9, IREB2, ISG20, ISG20L2, ISY1, JAKMIP1, KARS1, KAT8, KGD4, KHDC1, KHDC1L, KHDRBS1, KHDRBS2, KHDRBS3, KHNYN, KHSRP, KIN, KPNB1, KRR1, L1TD1, LARP1, LARP1B, LARP4, LARP4B, LARP6, LARP7, LARS1, LARS2, LAS1L, LCMT2, LENG9, LIN28A, LIN28B, LONP1, LRPPRC, LRRC47, LRRFIP1, LRRFIP2, LSG1, LSM1, LSM10, LSM11, LSM12, LSM14A, LSM14B, LSM2, LSM3, LSM4, LSM5, LSM6, LSM7, LUC7L, LUC7L2, LUC7L3, LUZP4, MAEL, MAGOH, MAGOHB, MAK16, MARF1, MARS2, MATR3, MAZ, MBNL1, MBNL2, MBNL3, MCTS1, MECP2, MEPCE, METTL1, METTL14, METTL25B, METTL2A, METTL2B, METTL3, METTL5, MEX3A, MEX3B, MEX3C, MEX3D, MIF4GD, MKRN1, MKRN2, MKRN3, MOV10, MOV10L1, MPHOSPH10, MPHOSPH6, MRM1, MRM2, MRM3, MRPL1, MRPL10, MRPL11, MRPL12, MRPL13, MRPL14, MRPL15, MRPL16, MRPL17, MRPL18, MRPL19, MRPL2, MRPL20, MRPL21, MRPL22, MRPL23, MRPL24, MRPL27, MRPL28, MRPL3, MRPL30, MRPL32, MRPL33, MRPL34, MRPL35, MRPL36, MRPL37, MRPL38, MRPL39, MRPL4, MRPL40, MRPL41, MRPL42, MRPL43, MRPL44, MRPL45, MRPL46, MRPL47, MRPL48, MRPL49, MRPL50, MRPL51, MRPL52, MRPL53, MRPL54, MRPL55, MRPL57, MRPL58, MRPL9, MRPS10, MRPS11, MRPS12, MRPS14, MRPS15, MRPS16, MRPS17, MRPS18A, MRPS18B, MRPS18C, MRPS2, MRPS21, MRPS22, MRPS23, MRPS24, MRPS25, MRPS26, MRPS27, MRPS28, MRPS30, MRPS31, MRPS33, MRPS34, MRPS35, MRPS5, MRPS6, MRPS7, MRPS9, MRRF, MRTO4, MSI1, MSI2, MSL3, MTERF4, MTFMT, MTG1, MTHFSD, MTIF2, MTIF3, MTO1, MTPAP, MTREX, MTRF1, MTRF1L, MTRFR, MVP, MYEF2, N4BP1, NAA38, NAF1, NANOS1, NANOS2, NANOS3, NARS1, NARS2, NAT10, NCBP1, NCBP2, NCBP2L, NCBP3, NELFE, NFX1, NGDN, NHP2, NIFK, NIP7, NKRF, NMD3, NOA1, NOB1, NOC2L, NOC3L, NOC4L, NOCT, NOL10, NOL11, NOL12, NOL3, NOL6, NOL7, NOL8, NOL9, NOLC1, NOM1, NONO, NOP10, NOP14, NOP16, NOP2, NOP53, NOP56, NOP58, NOP9, NOVA1, NOVA2, NPM1, NPM2, NPM3, NR0B1, NSA2, NSRP1, NSUN2, NSUN3, NSUN4, NSUN5, NSUN6, NSUN7, NUCLEOLIN, NUDT16, NUDT16L1, NUDT21, NUFIP1, NUFIP2, NUP153, NUP42, NUTF2, NXF1, NXF2, NXF2B, NXF3, NXT1, NXT2, NYNRIN, OAS1, OAS2, OAS3, OASL, PA2G4, PABPC1, PABPC1L, PABPC1L2A, PABPC1L2B, PABPC3, PABPC4, PABPC4L, PABPC5, PABPN1, PABPN1L, PAIP1, PAIP2, PAIP2B, PAN2, PAN3, PAPOLA, PAPOLB, PAPOLG, PARK7, PARN, PARP1, PARP12, PARP4, PARS2, PATL1, PATL2, PCBP1, PCBP2, PCBP3, PCBP4, PCF11, PDCD11, PDCD4, PDCD7, PDE12, PEG10, PELO, PES1, PHAX, PHF5A, PHRF1, PIH1D1, PIH1D2, PIN4, PINX1, PIWIL1, PIWIL2, PIWIL3, PIWIL4, PLD6, PLRG1, PNLDC1, PNN, PNO1, PNPT1, PNRC2, POLDIP3, POLR1E, POLR1G, POLR2A, POLR2B, POLR2D, POLR2E, POLR2F, POLR2G, POLR2H, POLR2I, POLR2J, POLR2J2, POLR2J3, POLR2K, POLR2L, POLRMT, POP1, POP4, POP5, POP7, PPAN, PPARGC1A, PPARGC1B, PPIE, PPIH, PPIL3, PPIL4, PPP1R10, PPP1R8, PPRC1, PPWD1, PQBP1, PRDX1, PRIM1, PRKDC, PRKRA, PRORP, PRP4K, PRPF18, PRPF19, PRPF3, PRPF31, PRPF38A, PRPF38B, PRPF39, PRPF4, PRPF40A, PRPF40B, PRPF6, PRPF8, PRR3, PSIP1, PSMA1, PSMA6, PSPC1, PSTK, PTBP1, PTBP2, PTBP3, PTCD1, PTCD2, PTCD3, PTGES3, PTGES3L-AARSD1, PTRH1, PTRH2, PTRHD1, PUF60, PUM1, PUM2, PUM3, PURA, PURB, PURG, PUS1, PUS10, PUS3, PUS7, PUS7L, PUSL1, PWP2, PYM1, QKI, QRSL1, QTRT1, QTRT2, R3HCC1, R3HCC1L, R3HDM1, R3HDM2, RAE1, RALY, RALYL, RAMAC, RAN, RANBP17, RANBP2, RANBP6, RARS1, RARS2, RAVER1, RAVER2, RBBP6, RBFOX1, RBFOX2, RBFOX3, RBM10, RBM11, RBM12, RBM12B, RBM14, RBM15, RBM15B, RBM17, RBM18, RBM19, RBM20, RBM22, RBM23, RBM24, RBM25, RBM26, RBM27, RBM28, RBM3, RBM33, RBM34, RBM38, RBM39, RBM4, RBM41, RBM42, RBM43, RBM44, RBM45, RBM46, RBM47, RBM48, RBM4B, RBM5, RBM6, RBM7, RBM8A, RBMS1, RBMS2, RBMS3, RBMX, RBMX2, RBMXL1, RBMXL2, RBMXL3, RBMY1A1, RBMY1B, RBMY1D, RBMY1E, RBMY1F, RBMY1J, RBPMS, RBPMS2, RC3H1, RC3H2, RCL1, RDM1, REPIN1, REXO1, REXO2, REXO4, RIDA, RIGI, RIOK1, RIOK2, RIOK3, RNASE1, RNASE10, RNASE11, RNASE12, RNASE13, RNASE2, RNASE3, RNASE4, RNASE6, RNASE7, RNASE8, RNASE9, RNASEH1, RNASEH2A, RNASEH2B, RNASEH2C, RNASEK, RNASEL, RNASET2, RNF113A, RNF113B, RNF17, RNGTT, RNH1, RNMT, RNPC3, RNPS1, RO60, RP9, RPF1, RPF2, RPL10, RPL10A, RPL10L, RPL11, RPL12, RPL13, RPL13A, RPL14, RPL15, RPL17, RPL18, RPL18A, RPL19, RPL21, RPL22, RPL22L1, RPL23, RPL23A, RPL24, RPL26, RPL26L1, RPL27, RPL27A, RPL28, RPL29, RPL3, RPL30, RPL31, RPL32, RPL34, RPL35, RPL35A, RPL36, RPL36A, RPL36AL, RPL37, RPL37A, RPL38, RPL39, RPL39L, RPL3L, RPL4, RPL41, RPL5, RPL6, RPL7, RPL7A, RPL7L1, RPL8, RPL9, RPLP0, RPLP1, RPLP2, RPP14, RPP21, RPP25, RPP25L, RPP30, RPP38, RPP40, RPS10, RPS11, RPS12, RPS13, RPS14, RPS15, RPS15A, RPS16, RPS17, RPS18, RPS19, RPS19BP1, RPS2, RPS20, RPS21, RPS23, RPS24, RPS25, RPS26, RPS27, RPS27A, RPS27L, RPS28, RPS29, RPS3, RPS3A, RPS4X, RPS4Y1, RPS4Y2, RPS5, RPS6, RPS7, RPS8, RPS9, RPSA, RPUSD1, RPUSD2, RPUSD3, RPUSD4, RRBP1, RRP1, RRP12, RRP15, RRP1B, RRP36, RRP7A, RRP8, RRP9, RRS1, RSL1D1, RSL24D1, RSRC1, RTCA, RTCB, RTF1, RTL3, RUVBL1, RUVBL2, SAFB, SAFB2, SAMD4A, SAMD4B, SAMHD1, SAP18, SARNP, SARS2, SART1, SART3, SBDS, SCAF1, SCAF11, SCAF4, SCAF8, SECISBP2, SECISBP2L, SEPSECS, SERBP1, SETD1A, SETD1B, SETD7, SETX, SF1, SF3A1, SF3A2, SF3A3, SF3B1, SF3B2, SF3B3, SF3B4, SF3B5, SF3B6, SFPQ, SFSWAP, SHQ1, SIDT1, SIDT2, SKIC2, SKIC8, SLBP, SLC4A1AP, SLIRP, SLTM, SLU7, SMAD1, SMAD2, SMAD3, SMAD4, SMAD5, SMAD6, SMAD7, SMAD9, SMG1, SMG5, SMG6, SMG7, SMG8, SMG9, SMN1, SMN2, SMNDC1, SND1, SNIP1, SNRNP200, SNRNP25, SNRNP27, SNRNP35, SNRNP40, SNRNP48, SNRNP70, SNRPA, SNRPA1, SNRPB, SNRPB2, SNRPC, SNRPD1, SNRPD2, SNRPD3, SNRPE, SNRPF, SNRPG, SNRPN, SNU13, SNUPN, SNW1, SON, SPATS2, SPATS2L, SPEN, SPOUT1, SRA1, SRBD1, SREK1, SRFBP1, SRP14, SRP19, SRP54, SRP68, SRP72, SRP9, SRPK2, SRPRA, SRRM1, SRRM2, SRRM3, SRRM4, SRRT, SRSF1, SRSF10, SRSF11, SRSF12, SRSF2, SRSF3, SRSF4, SRSF5, SRSF6, SRSF7, SRSF8, SRSF9, SSB, SSU72, STAU1, STAU2, STN1, STRAP, STRBP, SUB1, SUGP1, SUGP2, SUPT4H1, SUPT5H, SUPT6H, SUPV3L1, SURF6, SUZ12, SWT1, SYF2, SYMPK, SYNCRIP, TAF15, TAF9, TARBP1, TARBP2, TARDBP, TARS1, TARS2, TARS3, TBL3, TCERG1, TCOF1, TDRD1, TDRD10, TDRD12, TDRD15, TDRD3, TDRD5, TDRD6, TDRD7, TDRD9, TDRKH, TEFM, TENT2, TENT4A, TENT4B, TENT5A, TEP1, TERT, TEX13A, TFAM, TFB1M, TFB2M, TFIP11, TGS1, THG1L, THOC1, THOC2, THOC3, THOC5, THOC6, THOC7, THRAP3, THUMPD1, THUMPD2, THUMPD3, TIA1, TIAL1, TIPARP, TLR3, TLR7, TLR8, TNPO1, TNPO2, TNPO3, TNRC6A, TNRC6B, TNRC6C, TOE1, TOP1, TOP3B, TPR, TRA2A, TRA2B, TRDMT1, TRIM21, TRIM25, TRIM56, TRIM71, TRIT1, TRMT1, TRMT10A, TRMT10B, TRMT10C, TRMT11, TRMT112, TRMT13, TRMT1L, TRMT2A, TRMT2B, TRMT44, TRMT5, TRMT6, TRMT61A, TRMT61B, TRMU, TRNAU1AP, TRNT1, TRPT1, TRUB1, TRUB2, TSEN15, TSEN2, TSEN34, TSEN54, TSFM, TSLIG3A, TSLIG3B, TSLIG3C, TSN, TSNAX, TSR1, TSR2, TSR3, TST, TTF2, TUFM, TUT1, TUT4, TUT7, TXNL4A, TXNL4B, TYW1, TYW2, TYW3, TYW5, U2AF1, U2AF1L4, U2AF2, U2SURP, UBA1, UBA52, UBAP2, UBAP2L, UBTF, UHMK1, UNK, UNKL, UPF1, UPF2, UPF3A, UPF3B, URB1, URB2, URM1, USB1, USP10, USP39, UTP11, UTP14A, UTP14C, UTP15, UTP18, UTP20, UTP23, UTP3, UTP6, VARS1, VARS2, WARS1, WARS2, WBP4, WDR12, WDR3, WDR36, WDR4, WDR43, WDR46, WDR5, WDR83, WRAP53, XAB2, XPO1, XPO4, XPO5, XPO6, XPO7, XPOT, XRCC6, XRN1, XRN2, YARS1, YARS2, YBX1, YBX2, YBX3, YRDC, YTHDC1, YTHDC2, YTHDF1, YTHDF2, YTHDF3, ZC3H10, ZC3H11A, ZC3H12A, ZC3H12B, ZC3H12C, ZC3H12D, ZC3H13, ZC3H14, ZC3H15, ZC3H18, ZC3H3, ZC3H4, ZC3H6, ZC3H7A, ZC3H7B, ZC3H8, ZC3HAV1, ZC3HAV1L, ZC3HC1, ZCCHC13, ZCCHC14, ZCCHC17, ZCCHC2, ZCCHC24, ZCCHC3, ZCCHC7, ZCCHC8, ZCCHC9, ZCRB1, ZFC3H1, ZFP36, ZFP36L1, ZFP36L2, ZFR, ZFR2, ZGPAT, ZMAT2, ZMAT3, ZMAT5, ZNF106, ZNF239, ZNF326, ZNF346, ZNF385A, ZNF473, ZNF579, ZNF598, ZNF622, ZNF638, ZNF768, ZNFX1, ZNHIT6, ZRANB2, ZRSR2

Column: Supplementary_Data5.xlsx-Sheet1-Table_SV_The_RBP_genes_associated_with_both_NONHSAG037054_2_and_GABPA
Genes (173): ABCE1, AGFG1, AGO3, API5, BCLAF1, BZW1, C1D, CCDC59, CCNT2, CDC40, CLK1, CLK4, CNOT2, CNOT4, CNOT6L, CNOT7, CNOT8, CPEB2, CPSF6, CRNKL1, CWC15, CWC22, DCP2, DDX1, DDX21, DDX50, DHX15, DHX29, DIMT1, DNAJC21, DNTTIP2, DUS2, EED, EIF1B, EIF2S1, EIF2S2, EIF3J, EIF3M, EIF4E, ERI1, ESF1, EXOSC8, FASTKD2, FIP1L1, FMR1, FUBP1, FXR1, GFM2, GUF1, HBS1L, HINT3, HNRNPA2B1, HNRNPA3, HNRNPC, HNRNPD, HNRNPH3, HNRNPU, HTATSF1, INTS6, IPO7, KIN, KRR1, LARP1B, LARP4, LRPPRC, LSM5, MBNL1, METTL5, MPHOSPH6, MRPL1, MRPL13, MRPL3, MRPL32, MRPL39, MRPL50, MRPS18C, MRPS22, NARS1, NIFK, NOC3L, NOL11, NSA2, NUDT21, NUFIP1, NUFIP2, PAPOLA, PCF11, PNRC2, PPWD1, PRP4K, PRPF18, PRPF38B, PRPF39, PRPF40A, PSIP1, PTBP2, PTBP3, PUS7L, QKI, R3HCC1L, RBM12, RBM12B, RBM25, RBM27, RBM39, RBMS1, RIOK2, RNMT, RNPC3, RO60, RPL14, RPS20, RPS27L, RRP15, RTCA, SCAF11, SERBP1, SFPQ, SLTM, SMAD2, SMAD4, SMAD5, SNRNP48, SNRPB2, SREK1, SRFBP1, SRP72, SRSF1, SRSF10, SRSF11, SRSF3, SRSF6, SRSF7, SSB, STAU2, SUB1, SUZ12, SYNCRIP, TDRD3, TENT2, TFAM, THUMPD1, THUMPD2, TIA1, TIAL1, TNPO1, TRA2B, TRMT13, TRNT1, TSEN15, TSN, TSNAX, U2SURP, UPF2, UTP18, UTP23, UTP3, WBP4, WDR12, WDR3, WDR36, YTHDC1, YTHDC2, YTHDF3, ZC3H12C, ZC3H13, ZC3H15, ZCCHC9, ZFC3H1, ZFR, ZNF326, ZNF638, ZRANB2
